Source: Rummagene, which extracts columns of genes from supplementary tables. Genes are given as human symbols even where the study used another organism, and not in the table's order.

Genes (7): GAPDH, IL10, IL6, CD80, NFKBIA, NEDD4L, PPARG
Column: 10565_2024_Article_9973.nxml-Table_1-Name

Paper: PMC11706887
